Paper: PMC12568525
Gene lists read by software from the paper's tables and supplementary files (Rummagene). Names were converted to human gene symbols, whatever the organism studied; row order is not kept.

Column: HSR2-8-e71426-s001.xlsx-S4-Unnamed_3
Genes (1223): AP2A2 IGDCC3 RBKS PITPNB DNAJB9 EMC4 CDH3 SFTPD FCN2 CTNNB1 DHX8 SLAMF7 PPP1R14A CRELD1 ZNF843 CTSB LRP4 SERPINE2 CHIT1 CRAT PIP ITM2C NME4 LRIG1 ATF6 GC VAV3 USP25 COX4I2 PSMA7 TMEM185A CRP SECTM1 TP53 SCP2D1 PRSS8 AASDHPPT RAB5C GSTZ1 FCGR3A MYOM2 NR1H2 LRRC4B AFM NTF3 LGR4 CALN1 C14orf93 RAP1GDS1 EIF5 OCRL FMOD NQO2 CD3E LDHA C4BPA PRSS1 ZAP70 ASF1A HNRNPD RPS5 FCGR2B ACADS USP15 MYCT1 DNAJB12 MSH2 LILRA5 PPP1R8 NAT1 FCRL3 ETNK1 STAR HAPLN1 FAS CYB5D2 C1QL2 LIN7C CNTNAP2 STAT5B CDH15 CHI3L1 CHST9 PMM2 SEL1L2 NNAT ACADSB LEFTY2 CLEC3B MUL1 NUDT9 FNDC4 DKK3 SERPINA12 MAGEA10 IFIT2 VPS29 LILRA6 HBQ1 FABP3 MARCO FADD UNC5B DEFA1 HAAO TPP1 RSPO1 DDT EXOSC3 ACP2 TIMD4 PQBP1 RIPK2 MICB FLRT3 CLEC1B IFNLR1 ALDH6A1 CD46 NDNF UGDH C7 KLK8 RNASE4 DHFR CRH AGER FBL CAPNS1 UGP2 LRP10 VSTM4 BACH2 EMC1 RNF8 LRP11 SPP1 CYB5R1 ADAMDEC1 BACH1 STAP1 S100A14 ARID1A ST3GAL6 SSMEM1 CASP3 STOML2 ACAA1 CETN3 PDZD7 RTN4R SPARCL1 PZP OXT PRR16 BGN APOBEC3G GLRX2 ARMC5 SH3BGRL DNAJC30 CCL18 NCR3 CD81 CRIP1 TMX2 TARBP2 EFNB2 SNPH ZNF41 CHST4 ACP5 RPS19 NGFR CSRP3 EPHA7 CRISP2 LIFR BIRC5 HTRA1 FHIT KLKB1 PCOLCE2 PDE11A CRABP1 PLEKHA1 OTUD5 GNAI3 IGFLR1 THSD7A ICAM5 DNER MAGI2 CPA4 CYTH2 NHLRC3 LRPAP1 IFNGR1 CD33 APOD ARG2 TCL1B CCDC80 LHCGR CDH11 CLPS MFAP3L CDYL2 DLG3 PPID PRRG1 ASB9 ARF1 IL1RAP HGFAC AOC1 PDE4D DYNLT3 HINT2 LNX1 SLC14A2 LRRC74A SMOC1 TGM2 S100A4 ACHE PROC P2RX6 MX1 POGLUT1 TSG101 FGFR1 EFNA3 CBFB SERPINA4 PTP4A1 ARFIP2 HEXB GMPR2 KLK12 SPON2 KISS1 CD55 TIMP4 GLCE FAP MEMO1 RNF128 CAMK1 SPINK5 ADGRF5 DDX46 TCEA1 ETS2 SCMH1 CENPW EPO TIRAP JPH4 KNG1 FLT1 IDUA SATB2 SERPINF1 NUCB1 SLIT2 CHI3L2 DHX9 B4GALT2 C5orf63 DLL1 PLAT GULP1 MATN4 VAV1 ETFA PPIL2 TREML1 ATP2A3 CTSE SEMG1 MLF1 IAPP IGDCC4 CREG1 PCDHAC1 SPHK1 LSM4 PRSS57 BMP7 CLEC4A CD48 S100A3 RFK ASRGL1 HK1 NXPH3 HDAC2 CD7 BRAF AKR1B1 TCP11 ASIC4 CTF1 CA6 LILRB1 LCP1 BMPR1B TSR3 SUN5 KLK10 PCDHB10 RNASE6 TRIM3 HNRNPF VSIG10 PTPN13 GRN MGP DTD1 TREM1 KRT20 ENTPD6 MACROD1 KL CNTF TNFRSF17 SSU72 C20orf173 PCDHGA1 TCTN2 CCL23 HPGDS KRTDAP HNRNPH1 NELL1 GSN C5 ACVR1B FER KIR2DS4 DHX38 INPP5E HBD EDIL3 PECAM1 TMEM70 PABPC4 CASK CHST11 CACNB4 NAB1 PDILT NCR1 MFAP4 FBP1 BPHL CLEC10A TINAGL1 VPS26A MMP10 POLM EPS15L1 NRG1 C1RL SPHK2 CRISPLD2 MARCKSL1 ACP1 NR1D1 LUM PF4V1 CCL15 HSPA13 PUF60 GM2A NBL1 MGAT1 EPHA4 RAC2 RETN MAPRE2 ICAM1 LGR5 PDE4A POSTN SPDEF IGLON5 QDPR CHFR THBS2 HS3ST5 IL17RD EYS CLU CRYGD PCSK1N DSG1 NEURL1 PSG9 HNF4A GHRH CFHR4 CLEC4M HS3ST3B1 CST5 NAPG TIMP3 MOCS3 RELB HAMP RPIA ADGRF1 TOM1L1 EIF1AD DSC2 CTRB1 CREB3L4 HNRNPM DUSP6 DSG2 CCS CAST RNF24 GBP6 CCL17 PSG4 CXCL1 NRXN1 TCN1 GHR LYZL2 ACAN SDSL CCL16 C6 ST6GALNAC6 NUDC RELT NCAM2 YBX1 NEFL ASPN B4GALT6 CCL26 GUK1 QPCTL CST3 NID1 CHST12 AKR1B10 PFDN2 S100A12 GCH1 SLITRK5 PDGFRB GABBR2 RBM17 CLEC2D NPPB ABL2 CES1 DOT1L NCF2 FEN1 DSC1 LILRB2 CTSZ NAGPA F11 FCN1 TTC9B NEU1 PAXIP1 ELL GZMA IL1RN REG3G MMP9 SMPD1 PSAPL1 GNG11 BTD COX7A2L SCGB3A1 PLAUR B3GNT2 RNASE1 RCN3 GSTM1 ECE1 POFUT3 HRK EPHB2 DSG3 THBS4 ADM2 MICA NRCAM SFRP2 MAP2K1 FAM20B PLXND1 L1CAM PPIH MBL2 RBM24 RRM1 MAT2B PGM1 OTOR LRRC24 NTS QSOX2 ARFGAP1 GGH PDRG1 GNRH2 FUT9 KIRREL3 RBM19 SERPIND1 CD163 IL34 COL6A2 AMY2B TNFSF8 PSMB1 KRT17 CA4 PREP ITCH TSPEAR PPY GPI SERPINB4 CST4 PDCD5 APRT KLB GPN1 GPD1L KAZALD1 PGRMC2 GPNMB IL2RB TRAPPC3 DOK2 DIXDC1 LILRB5 RNASET2 STAT6 CCL3 IL6ST PDK2 IGF1 HS6ST2 EBAG9 TGFBR3 PCYOX1 FJX1 IQCF3 MRAS FGR ASCC1 IGF2 RAG1 KLK11 POMGNT2 PRKCSH LILRB3 LIMA1 PTPRU APLP2 STC1 EDAR ART4 SLC5A5 RBL2 MYRF HAPLN4 LMNB1 CPQ LAP3 THBS1 ST6GALNAC2 SWAP70 PSMB4 PPIC GOSR1 EMILIN3 ITIH1 PRKCA VWC2 PYGL CDCP1 DUS2 RRAS SERPINA5 LGALS3BP MGAT2 PLA2R1 DDAH1 HOPX CSF3R CRIPT ZHX3 MLN NCAN PLVAP OLFML3 WFDC10A PDZD11 EPYC GNLY ADAM22 SCGN TPD52L1 FAM163B MAPK9 GPT CD27 FANCL BST1 FBP2 GAS6 MTHFD1 CXCL10 ARFIP1 EDA MGAT4A TCL1A IMPDH1 KITLG PCDHB1 CTSO TLR3 PURA MUSK CLIC1 STMN3 CLEC4C ICAM3 HRG PLCG1 DVL2 RELL1 LAMA4 OLFM3 ECEL1 SEMA4C CCL19 DCTN6 HEMK2 GSTM4 FTL SIGLEC11 MAPK10 SCARF1 NRP2 IL20RB MFAP5 IL18RAP PSMB9 ZNRF3 IFNAR1 BPI HSP90B1 B3GALT1 GAS7 TLR1 PTPN4 MTAP POTEG CTSF CCK CTSH LPO NHEJ1 CDKN2B GBP2 ANGPTL3 LILRB4 SIGLEC6 LCAT CPNE1 BUB1 UGT1A6 NMB EHBP1 SLC30A3 HDAC8 VTN CNTFR TPSB2 PSG3 ARSK IDS HMGB1 DNASE2B REN RCN1 LIN7A PAK3 RET PAK4 THPO MPZ COL9A1 XCL1 AGFG1 PHPT1 COL3A1 PNLIP PFDN5 C1QC DECR1 IL11RA STMN1 KCTD5 SCIN ENTPD3 MIOX IBSP MET MAN1C1 ESAM CLEC2A CLMP TNFRSF9 SHC1 TFPI2 KPNB1 CLCA2 LTF FRS2 SHBG FREM2 ZPBP NPW CDC42BPB PLXNB3 C3 CD300C HAT1 NEO1 PSME2 PPA2 F7 MAP2K2 ASPA RAB27B FKBP4 TIAL1 KLRG2 COMT CA5B CASQ1 RND1 MAGEA3 PPP1R3B MMP8 THG1L A4GALT SURF1 BCL2L2 ANAPC10 MASP1 AMIGO2 CRYZL1 GSTM3 LRIT3 TRAF1 COLGALT1 USP8 COPS7B OMG ELMO1 IL7R ADAM29 MTMR1 GP5 TNFSF11 RIC3 CDH17 IDI1 METTL24 IGSF8 VCAM1 AP1G2 GNMT TPMT HK3 SH3GLB1 CAPN3 ENTPD1 DPEP2 HEBP1 DEFB132 CDNF MMP16 PI3 STMN2 CACNA2D3 CNRIP1 CCL7 PSAP GPC6 ENPP7 JAKMIP3 DDIT4 ERMAP KIAA2013 ANXA10 MAPKAPK5 PDE6D SORT1 KLRC3 DHX58 BCL2L10 CD9 RPS7 COL2A1 PAPPA COL15A1 NDUFS4 PLA2G12B DEAF1 SLITRK1 TTL BTNL8 NISCH LBP GSTA4 ESD HERC5 CA3 CRIPTO PRSS27 PCDHGC3 IL31 AKR1A1 CCL21 ADK MATN2 CD99L2 CXCL9 DECR2 COL13A1 NAALADL1 RNF149 SERPINA11 PRLR PMVK LEMD1 IFNA1 FAIM OAF CTRL TBCA MAN2B2 AIF1 FAM177A1 RPS4X LAT NADK RSPO3 IGFBP3 CDC42BPA PGP PIR IFNA16 SST F10 NPM1 TGM3 OPCML WFDC1 CRLF1 PRDX1 CSF3 PTGDS GDF5 SH3GL2 FUT3 HYAL1 TP53I3 NFATC1 PLA2G2A UBE2D1 HSPB1 IMPA1 KLK14 CYP3A4 BHMT2 CD70 DCUN1D1 SPINT2 DCLK1 C1QTNF3 BCL2L1 PTGFRN LYVE1 HEPACAM2 DEFB135 HHIP CTRB2 TBX22 UBE2F VBP1 PDGFB STAU2 NELL2 PCNA POLI MTRF1L PACSIN1 MXRA8 ROR2 PENK VLDLR NMT1 MBD1 POMK CD8A DLK2 NTN1 TMEM132B KCNA10 PLG NEFH SCG5 PTX3 STAU1 CNP SRGN ENG HTN1 LEAP2 PIWIL1 TBXAS1 BDNF UXS1 FBXL4 YBX2 PDGFD MYBPC1 DEFA5 PSG11 UBE2E1 PNLIPRP2 NT5E BPTF VWF CDSN PTH1R SMS UBQLN4 BDH2 SIGLEC12 KIAA0040 WNT10A PDGFA CCL22 NPLOC4 ACY1 FGF20 RAB17 KLRF1 YIPF6 TCN2 EIF4G2 SERF1A S100P IDI2 NDUFB4 TAF10 TST CXCL8 CST6 DAP SH3GL3 PLIN3 PSMD4 CAMK1D PLOD3 ACP6 MPZL2 CX3CL1 F13B SRXN1 SERPINB13 UTS2 HSPA1L SNAP29 MANEA TESC PDGFRA C1QL1 IL5RA KCNE3 ARHGEF25 B3GNT8 CHMP2B MSR1 HABP4 PLTP PRKG1 SMURF1 DTYMK NODAL FIBCD1 PPIL1 ELAVL1 BMP8B TDO2 CADM1 DUSP16 FCGR2A TMEM132C EBI3 APOA2 RPS6KA6 LMOD1 PLAU LRRC52 RAB11A NLGN1 FETUB ADAM15 IGF2R S100A16 PCDHA7 SPTLC1 CBR3 ALKBH2 FASLG NT5DC3 SORCS1 B2M FBLN1 UBE2G2 ANGPTL1 TMPRSS15 PEX26 EGFLAM GCLM PRND TMEM190 UROD APOF LIPN FUT5 CHGA NFASC HS6ST1 LGALS2 TYMS CTSA COLEC12 TXNDC5 GZMK KIR2DL4 PAPLN NTM LDLRAD4 IGFBP4 SERPINA3 SMPDL3A TFPI ACBD6 NPFF IL1B UBE2D2 GSTT2B IL17RA GUSB SUMO3 MAGEA8 RHOC POLE3 PTGES3 PSMD10 SIRPG GRB14 GSTA1 BARD1 FAM171A2 HP PF4 ANGPT2 GBP1 ZNF415 MAFG GPC3 FCER1A SELPLG ICOSLG CAMP ICAM2 IL15RA ERBB4 ENTPD5 CSN2 NAGK RAET1G ING4 ARHGEF1 CALCB GOT1 PLA2G10 HNRNPDL FAM3B VEGFA DCUN1D5 KIT SAA2 RNASE10 HBZ HBEGF LDOC1 ANGPTL7 TNNT3 CCL3L1 NGRN SERPINA1 PKLR CKAP2 PILRA CNTN5 SERPINA10 XDH GLIPR2 IL18R1 SFRP4 ASAH1 DEFB1 ENO3 CRIP2 FAM174A FAM107A COLEC10 BTN3A3 SERPING1 MAP1LC3A IGFBP7 PSMA2 PLA2G2E CSNK2A2 ITIH2 PCDH10 CLK2 MYL7 STAB1 ECM1 PPP3R2 TIMP1 KPNA6 EDN3 HDHD3 KCNIP1 PRCP SCUBE3 PDCD6 SYT5 PIGR CFP ERAP1 FAXDC2 FGF8 POMC IL15 TNFRSF19 NUDT12 CROT BMP6 TIE1 B4GALT7 SPON1 SIRPB1 RGS19 SUN3 CHST15 BIN1 CCM2 PCSK9 ECI2 FEV COA3 RPS6KA3 TRIAP1 STX2 IL22RA2 KLK7 C5orf46 COL23A1 SKIL SIRT2 SHMT1 APOA1 DUSP4 MAN1B1 CUL9 GPHA2 LMAN2 TNFRSF8 CR1 BMP4 SULT1A3 LTBP4 BPIFA2 IL21 DNAJC4 MANSC1 CPXM1 GGA3 CA13 MIA LCT PCDHA4 BMPER KYNU PIEZO1
